Paper: PMC7311784
Gene lists read by software from the paper's tables and supplementary files (Rummagene). Names were converted to human gene symbols, whatever the organism studied; row order is not kept.

Column: Data_Sheet_4.XLSX-Table_S4-Unnamed_2
Caption: RAB23, and TECPR2, apoptosis (DNAJB4, SEC61A1, and GBP2), and inflammation/immunity (TLE4, PDE71, and DUSP10). **Supplementary Data Sheet 4**  Click here for additional data file
Genes (100): ABCA10 ABCA5 ABLIM1 ADI1 ADRB2 AKAP13 AP2B1 AQP9 CAB39 CAB39L CHAD CLIC3 COL19A1 CSTB CTNNA2 DCUN1D1 DDX11 DDX3Y DIAPH1 DLG5 DNAJB4 DRAM1 DSC2 DUSP10 ERBB3 ETV5 FAM153A FARS2 FBXW7 FCN1 FGD4 GAPVD1 GBP2 GCLM GGA3 GLG1 GPR27 GRHL1 HSPA2 IRF2 ITPKA KLF5 LMO7 LPCAT4 MAGED1 MAP1A MAP3K7 MAP7 MARK2 MAST3 ME2 MED28 MRI1 NCAM1 NGFR NQO1 OCRL PCDH9 PDE5A PDE7A PIP5K1A PKP2 PLEKHA1 PLEKHB1 QPRT RAB11FIP3 RAB11FIP5 RAB23 RANBP10 RETREG1 RNF43 RPH3A RPL22L1 RPS4Y1 S100A8 SCN5A SEC61A1 SLC26A6 SLC2A1 SLC43A2 SLC4A5 SLC7A6 SLITRK4 SMARCB1 SMG1 SMURF1 SPTBN2 SUV39H2 TECPR2 TERF1 TIAM2 TLE4 TP63 TSPYL2 UGGT1 ULK1 VIRMA ZNF189 ZNF385A ZNF584

Column: fphys-11-00653.nxml--Gene_name
Caption: 2. Those at or below fold-change of 0.5 (n = 31) are shown in **Table 3**  Skeletal muscle genes downregulated with RT in Parkinson’s diseaseRegulation of muscle growth and developmentGREM2NPTX1MSTNACTN3IL32LOXL4RRADTSPAN8Autophagy and apoptosisNME9ARG2GGT7SH3RF2MetabolismGDAMYH1CALML6TRARG1CACNA1EPRKAG3SLC38A4MYLK2GOLGA7BPARP15TTC39BLesser known functionUNQ6494CFAP61LRRC3BFAM184BAC113133.1ANKRD33B
Genes (27): ACTN3 ANKRD33B ARG2 CACNA1E CALML6 CFAP61 FAM184B GDA GGT7 GOLGA7B GREM2 IL32 LOXL4 LRRC3B MSTN MYH1 MYLK2 NME9 NPTX1 PARP15 PRKAG3 RRAD SH3RF2 SLC38A4 TRARG1 TSPAN8 TTC39B

Column: Data_Sheet_2.XLSX-Table_S2-Table_S2_List_of_transcripts_significantly_downregulated_in_PD_skeletal_muscle_after_16_wk_RT_n_402_transcripts
Caption: nerve development, inflammation, and muscle metabolism. An additional 402 genes were downregulated following RT (**Supplementary Data Sheet 2**)  Click here for additional data file
Genes (394): ABCA5 ABRA ACSL3 ACTN3 ADAMTSL4 ADCY9 ADRB2 AFAP1L1 AFF4 AGO2 AHCTF1 AHCYL1 AKAP6 AKAP8 ALPK3 AMD1 AMPD1 ANK3 ANKRD33B ANO5 ARG2 ARHGAP26 ARID1A ARID1B ARID2 ARID5A ART3 ASAP3 ASB15 ASB5 ASXL2 ATL2 ATP2A1 ATP8A1 ATXN7 AUTS2 AZIN1 B3GNT5 BCL2 BCL6 BCLAF1 BICD2 BICRA BRD3 BTBD7 CACNA1E CALCOCO1 CALM1 CALML6 CAND2 CAP2 CAPN3 CBLL1 CCDC117 CCNT1 CCNT2 CDC42EP3 CDK5RAP2 CDKN1B CEP350 CERT1 CFAP61 CHAD CHAF1B CLASP2 CLCN4 CLTCL1 CMBL CNOT1 CNOT4 CNST CPEB3 CPEB4 CREBBP CRIM1 CRK CRY2 DCAF16 DCP1A DCTN4 DDI2 DDX24 DDX3X DEK DENND4A DEPTOR DICER1 DMD DNAJB4 DUSP16 DYRK1B DYRK2 EEF2K EFR3A EIF4G3 EIF4H ELL EP300 EPG5 ETS2 EWSR1 EXOC8 FAM184B FAM8A1 FANCE FBXO28 FBXO30 FBXO31 FBXO42 FEM1B FEM1C FEZ2 FGF13 FHIP1A FILIP1 FNBP4 FNIP1 FOXJ2 FOXO1 FOXO3 FOXO3B FOXP4 FRY FXR1 FYCO1 G3BP1 G3BP2 GAPVD1 GDA GGT7 GLG1 GOLGA7B GPAT3 GPATCH2L GPD2 GREM2 GTF2IRD1 H1-0 H3-3B HBP1 HECTD4 HIPK3 HIVEP2 HMOX1 HNRNPM HNRNPU HSF2 HSPA1A HSPA1B HSPA2 HYCC1 IFRD1 IGF2R IGFBP5 IKZF5 IL32 ITCH JMJD6 JMY JPH1 JPH2 JUND JUP KANSL1 KANSL2 KAT6A KCNJ2 KCNQ4 KCNQ5 KDM3B KHSRP KIAA0232 KIAA1143 KIF13A KIF1B KLF9 KLHL24 KMT2A KMT2C KMT2D KMT2E LAMP2 LATS2 LMOD1 LMTK2 LNPK LONRF3 LOXL4 LRIG1 LRRC3B MAFG MAP1S MAP3K14 MAP4K3 MARCHF6 MAST2 MAST3 MBNL1 MCF2L2 MDC1 MECP2 MED13 MED25 MEF2A MID1IP1 MITF MKRN2 MORC3 MSTN MT1X MTDH MTHFD2 MTR MYH1 MYLK2 NACA NCOA6 NEDD4 NEDD4L NFAT5 NFATC3 NME9 NPTX1 NR3C1 NT5C2 NUFIP2 NUP153 NUP98 OSBPL9 OSER1 OTUD4 PALS2 PARP15 PATZ1 PBX1 PBXIP1 PCMTD1 PCYOX1 PDE11A PDE4D PDE7A PER2 PHF20 PLAGL2 PLCE1 PM20D2 PNRC1 PPDPFL PPL PPM1L PPP1R15B PPP1R2 PPP1R27 PPP3CA PPRC1 PRKAG3 PRXL2C PUM1 PURA PYGO1 PYGO2 RAB12 RAD54L2 RALGAPA2 RB1CC1 RBFOX1 RBM12 RBM15 RBMX RC3H1 RC3H2 RHOU RMND5A RNF111 RNF144B RNF41 ROCK2 RORA RPRD2 RRAD SAR1B SCAF8 SCARB2 SCN4A SDC4 SEC24A SEC24B SEC31B SEC61A1 SECISBP2L SETD1B SETX SFPQ SGCB SH3GLB1 SH3RF2 SHMT1 SIK2 SIN3A SLC38A4 SLC43A2 SLC7A2 SLC7A5 SLC7A6 SMARCA1 SMURF1 SON SOS2 SOX6 SP1 SP4 SPEN SPPL2A SPTB SREBF1 SRRM2 SRSF10 SRSF4 SSH2 STAG1 STAM STAT5B STX6 STXBP5 STYXL2 SYNCRIP SYNE2 SYNPO2 TASOR2 TBC1D4 TBL1XR1 TCERG1 TCP11L2 TENT4A THRAP3 TLN2 TMCC1 TMEM150A TMEM52 TNFRSF1A TOM1 TOR1AIP1 TP63 TPP2 TPPP3 TRARG1 TRIB1 TRIM28 TRIM63 TSC22D1 TSC22D2 TSNAX TSPAN8 TSPYL2 TSPYL5 TTBK2 TTC39B TXLNB UBAP2 UBE2D1 UBFD1 UBQLN2 UBR3 UBR4 UBR5 UBTD1 UHMK1 ULK1 UNC13C USO1 USP22 USP38 USP54 USP6 VEZF1 VEZT VPS72 WAC WAPL WASL WBP11 XPO1 XRN1 YTHDF3 ZBTB4 ZCCHC24 ZFAND5 ZNF24 ZNF273 ZNF274 ZNF281 ZNF469 ZNF689 ZNF770

Column: Data_Sheet_2.XLSX-Table_S2-Unnamed_1
Caption: nerve development, inflammation, and muscle metabolism. An additional 402 genes were downregulated following RT (**Supplementary Data Sheet 2**)  Click here for additional data file
Genes (392): ABCA5 ABRA ACSL3 ACTN3 ADAMTSL4 ADCY9 ADRB2 AFAP1L1 AFF4 AGO2 AHCTF1 AHCYL1 AKAP6 AKAP8 ALPK3 AMD1 AMPD1 ANK3 ANKRD33B ANO5 ARG2 ARHGAP26 ARID1A ARID1B ARID2 ARID5A ART3 ASAP3 ASB15 ASB5 ASXL2 ATL2 ATP2A1 ATP8A1 ATXN7 AUTS2 AZIN1 B3GNT5 BCL2 BCL6 BCLAF1 BICD2 BICRA BRD3 BTBD7 CACNA1E CALCOCO1 CALM1 CALML6 CAND2 CAP2 CAPN3 CBLL1 CCDC117 CCDC39 CCNT1 CCNT2 CDC42EP3 CDK5RAP2 CDKN1B CEP350 CERT1 CFAP61 CHAD CHAF1B CLASP2 CLCN4 CLTCL1 CMBL CNOT1 CNOT4 CNST CPEB3 CPEB4 CREBBP CRIM1 CRK CRY2 DCAF16 DCP1A DCTN4 DDI2 DDX24 DDX3X DEK DENND4A DEPTOR DICER1 DMD DNAJB4 DUSP16 DYRK1B DYRK2 EEF2K EFR3A EIF4G3 EIF4H ELL EP300 EPG5 ETS2 EWSR1 EXOC8 FAM184B FAM8A1 FANCE FBXO28 FBXO30 FBXO31 FBXO42 FEM1B FEM1C FEZ2 FGF13 FHIP1A FILIP1 FNBP4 FNIP1 FOXJ2 FOXO1 FOXO3 FOXO3B FOXP4 FRY FXR1 FYCO1 G3BP1 G3BP2 GAPVD1 GDA GGT7 GLG1 GOLGA7B GPAT3 GPATCH2L GPD2 GREM2 GTF2IRD1 H1-0 H3-3B HBP1 HECTD4 HIPK3 HIVEP2 HMOX1 HNRNPM HNRNPU HSF2 HSPA1A HSPA1B HSPA2 HYCC1 IFRD1 IGF2R IGFBP5 IKZF5 IL32 ITCH JMJD6 JMY JPH1 JPH2 JUND JUP KANSL1 KANSL2 KAT6A KCNJ2 KCNQ4 KCNQ5 KDM3B KHSRP KIAA0232 KIAA1143 KIF13A KIF1B KLF9 KLHL24 KMT2A KMT2C KMT2D KMT2E LAMP2 LATS2 LMOD1 LMTK2 LNPK LONRF3 LOXL4 LRIG1 LRRC3B MAFG MAP1S MAP3K14 MAP4K3 MAST2 MAST3 MBNL1 MCF2L2 MDC1 MECP2 MED13 MED25 MEF2A MID1IP1 MITF MKRN2 MORC3 MSTN MT1X MTDH MTHFD2 MTR MYH1 MYLK2 NACA NCOA6 NEDD4 NEDD4L NFAT5 NFATC3 NME9 NPTX1 NR3C1 NT5C2 NUFIP2 NUP153 NUP98 OSBPL9 OSER1 OTUD4 PARP15 PATZ1 PBX1 PBXIP1 PCMTD1 PCYOX1 PDE11A PDE4D PDE7A PER2 PHF20 PLAGL2 PLCE1 PM20D2 PNRC1 PPDPFL PPL PPM1L PPP1R15B PPP1R2 PPP1R27 PPP3CA PPRC1 PRKAG3 PRXL2C PUM1 PURA PYGO1 PYGO2 RAB12 RAD54L2 RALGAPA2 RB1CC1 RBFOX1 RBM12 RBM15 RBMX RC3H1 RC3H2 RHOU RMND5A RNF111 RNF144B RNF41 ROCK2 RORA RPRD2 RRAD SAR1B SCAF8 SCARB2 SCN4A SDC4 SEC24A SEC24B SEC31B SEC61A1 SECISBP2L SETD1B SETX SFPQ SGCB SH3GLB1 SH3RF2 SHMT1 SIK2 SIN3A SLC38A4 SLC43A2 SLC7A2 SLC7A5 SLC7A6 SMARCA1 SMURF1 SON SOS2 SOX6 SP1 SP4 SPEN SPPL2A SPTB SREBF1 SRRM2 SRSF10 SRSF4 SSH2 STAG1 STAM STAT5B STX6 STXBP5 SYNCRIP SYNE2 SYNPO2 TASOR2 TBC1D4 TBL1XR1 TCERG1 TCP11L2 TENT4A THRAP3 TLN2 TMCC1 TMEM150A TMEM52 TNFRSF1A TOM1 TOR1AIP1 TP63 TPP2 TPPP3 TRARG1 TRIB1 TRIM28 TRIM63 TSC22D1 TSC22D2 TSNAX TSPAN8 TSPYL2 TSPYL5 TTBK2 TTC39B TXLNB UBAP2 UBE2D1 UBFD1 UBQLN2 UBR3 UBR4 UBR5 UBTD1 UHMK1 ULK1 UNC13C USO1 USP22 USP38 USP54 USP6 VEZF1 VEZT VPS72 WAC WAPL WASL WBP11 XPO1 XRN1 YTHDF3 ZBTB4 ZCCHC24 ZFAND5 ZNF24 ZNF273 ZNF274 ZNF281 ZNF469 ZNF689 ZNF770

Column: Data_Sheet_1.XLSX-Table_S1-Table_S1_List_of_transcripts_significantly_upregulated_in_PD_skeletal_muscle_after_16_wk_RT_n_304_transcripts; Data_Sheet_1.XLSX-Table_S1-Unnamed_1
Caption: with PD following 16-week RT (Figure 1). Of these, 304 genes were significantly upregulated (**Supplementary Data Sheet 1**)  Click here for additional data file
Genes (290): A2M ABCB9 ABCD1 ABHD1 ABLIM3 ADAM15 ADAMTS15 ADCY4 ADCYAP1R1 ADGRF5 ADGRL4 AGPAT4 AIF1L ALAS1 APLNR APOL1 APOL3 AQP1 ARHGAP25 ARHGAP31 ARHGEF6 ARPC5L ASPA ATP5MC1 ATP5MC3 B2M BAK1 BCL6B BLTP3B BMP1 BST2 BTNL9 C2CD4C C6orf136 CALU CAPN2 CAPN6 CAVIN2 CAVIN3 CBR1 CD300LG CD93 CDC42EP1 CDH23 CDH5 CHCHD3 CHP1 CHST2 CISD3 CKMT2 CLIC4 CLIP2 CLTB CLYBL CNIH4 COL15A1 COL1A1 COL1A2 COL3A1 COL4A1 COL4A2 COL5A1 COL5A2 COL5A3 COLGALT1 COMTD1 COX15 COX4I1 COX7A2 CSRP3 CTDSPL CTSB CXCL9 CYYR1 DCHS1 DDX11 DHRS4L2 DIPK2B DLC1 DLK1 DOCK1 DOCK6 DOCK9 DPH2 DTX4 ECHDC1 ECSIT EFNB2 EHD2 EHD3 ELK3 ENDOG EPAS1 EPB41L2 EPHB4 ESRRA EXOC3L1 F2R FAM222A FARP1 FBXL7 FCN3 FGD5 FLI1 FN3K FOXS1 FSCN1 GAL3ST3 GASK1B GATD3 GIMAP4 GIMAP6 GJA1 GLTP GNG11 GOT1 GOT2 GSTK1 GUCY1A1 GUCY1A2 HCFC1R1 HECW2 HES4 HEY1 HIP1R HLA-B HLA-C HMOX2 HOOK2 HSPA12B HSPG2 HTR7 ID1 ID2 ID3 IFI27 IFIT3 IGF2 IGFBP2 IGFN1 IRAK1 ISOC2 ITGA1 ITGB1BP1 ITPRIPL1 KAZALD1 KCNC4 KCTD12 KIF26A KLHL17 LAMA3 LAMB1 LGALS3 LOC102724023 LOXHD1 LRRC45 LYZ MAMDC4 MAP2K3 MCF2L MGAT4B MMP15 MMRN2 MRPL12 MRPL4 MRPS12 MSN MTFP1 MTIF2 MXRA5 MYO15B MYOZ3 MYPOP NAV1 NDUFV1 NEURL1B NHSL2 NID1 NID2 NINJ2 NINL NLRC5 NOS2 NOTCH1 NOTCH4 NPDC1 NPR1 NQO1 NR5A2 NRP2 NT5M NTPCR NUDT8 OCIAD2 PANX1 PCDH17 PCGF2 PDHA1 PDLIM2 PECAM1 PIEZO1 PITPNM1 PLEKHA4 PLEKHG2 PLEKHG5 PLK2 PLS3 PLXND1 PNPLA2 PODXL POFUT1 PPIC PPIF PPM1F PPP1R16B PRADC1 PRRG3 PSMB8 PTGDS PXDN RAB3A RALGPS1 RAPGEF3 RAPGEF5 RBP7 RGCC RHOJ RNF125 RNF152 ROBO4 S1PR1 SCT SELENON SEMA3G SEMA6A SERPINH1 SH2B3 SH2D3C SH3BGRL2 SH3D19 SHANK3 SIPA1 SIPA1L2 SIRT5 SLC25A12 SLC25A39 SLC25A42 SLC27A3 SLC7A1 SMIM29 SMOC2 SMPX SPARC SRGN ST8SIA2 STEAP4 STK10 SUCLG1 TACC1 TBCK TCF4 TCIM TEK TFRC TGM2 THBS4 TIMCC TIPE1 TMEM11 TMEM165 TMEM9 TMSB10 TMUB1 TNIP2 TOMM40L TPI1 TRIM69 TRPT1 TRPV2 TSPAN18 TTL TTYH3 TUBA1A UPP1 VASH1 VEGFB VIPR1 VWA1 WSB2 ZFHX2

Column: Data_Sheet_3.XLSX-Table_S3-Unnamed_2
Caption: angiogenesis (NRP1, TEK, and ARAP3), and extracellular matrix remodeling (COL4A2, HYAL1, and BMP1). See **Supplementary Data Sheet 3**  Click here for additional data file
Genes (100): A2M ABLIM3 AFDN AGAP2 AP1S1 AQP1 ARAP3 ARHGAP31 ARHGEF6 ARPC5 ARRB1 ASAP2 ATP2B4 BMP1 BTNL9 CA4 CBL CD93 CDK6 COL15A1 COL4A1 COL4A2 COL5A3 CSGALNACT1 CTTNBP2NL DLC1 DOCK1 DOCK6 DOCK9 DPYD DPYSL2 DTX3 EHD2 ENTPD2 EPAS1 EPB41L1 EPB41L2 EPS8 ESAM F8 FABP3 FABP5 FLT1 FLT4 FSCN1 FXYD6 FYN GASK1B GMNN GNB1 GNG11 GSTZ1 GUCY1B1 HECW2 HSPG2 HYAL1 ISM1 ITGA1 ITGA6 KCNQ1 KIF26A LPAR6 MAML2 MAP4K2 MCF2L MYCT1 MYO1B NID1 NOTCH1 NOTCH3 NOTCH4 NRP1 NUMB PAG1 PDGFRB PLEKHG1 PLOD1 PLXND1 PRCP PTPRB PTPRN2 RASGRF2 SASH1 SDC3 SEMA5A SEMA6A SHANK3 SIPA1 SPARC SPTBN1 TBCD TCF4 TEK TNFRSF25 TSPAN18 UNC5B VWF XAF1 ZNF160 ZNF514
